Paper: PMC8502897 (part 2 of 2)
Source: Rummagene, which extracts columns of genes from supplementary tables. Genes are given as human symbols even where the study used another organism, and not in the table's order.

Column: Table_2.xlsx-subtype_3-node1
Caption: Click here for additional data file
Genes (1214): SCCPDH, LCMT2, VDAC3, GPR34, MFN1, PRIM1, EIF3E, MCUB, RPL9, CYYR1, PLA2G7, MRPL24, DBT, ENPP5, ACTR2, RBMS1, LRRC17, EIF1AX, ABRACL, EPB41L2, AMD1, CETP, MORF4L2, ARHGAP42, NKTR, ERI1, CRYZ, ATP6V0B, FCHO2, ARL6IP5, RANBP6, CNOT6L, ITGA4, APOO, UQCRC2, BCL6, RAD51AP1, C12orf57, PCCB, TM9SF2, NANS, CNEP1R1, ARHGAP18, NTS, INSIG2, MTO1, EPB41L3, SLC39A10, TAPT1, ADAMTS10, PSMA2, M6PR, ANGPTL3, P3H2, EDNRB, FBN2, SRD5A3, SKA2, MEF2C, RNASEL, IL11RA, MUC12, SLC10A1, DRAM2, IVD, ESRP2, MAT2B, ENPP2, POP4, MGST1, SNX10, GPN1, MGAT2, MRPS15, KPNA2, CD244, SCAMP1, AKR1A1, SNX7, ST8SIA4, PTPN1, FDPS, MME, SLC25A40, LAPTM4B, CCT5, SRPX, DPP4, CCNC, GPR137B, GPR65, RPL36AL, C6orf120, TMEM126A, FGR, SERPINA6, DCUN1D1, LSM5, QNG1, KLRB1, RNF141, RNF144B, ALG6, NDUFS3, SLC35A3, RSL1D1, MSMO1, TRUB1, SLC44A2, UTP11, EIF2S1, CHCHD1, DSE, SNAP23, PAICS, MED11, CHMP2B, DNAJC8, FGL2, KIF20B, GNAI3, FYB1, MR1, ACAT1, SLC39A8, NAE1, RPA2, APBB3, SRP68, CYRIB, FLI1, RNF185, RPL27, CMKLR1, MRPS28, EVI2B, FRMD6, ACADSB, CAV2, OLFML3, SPCS2, PBK, SEL1L, GLIPR1, QPCT, EIF2S2, CD84, PPP2R3C, SCIMP, STX12, PECAM1, OXCT1, SQOR, EIF3I, MRPL42, MCFD2, LSM3, ESD, CLEC1B, FCGR3A, TCTN3, FCGR2B, ETS1, TCP1, COMMD6, WDR3, SF3B6, EIF4E2, NT5DC1, ACTR6, ASPN, TXNDC12, PRDX1, SLC16A4, PTPN12, PGGHG, CEBPZ, NOC3L, PCLAF, PAK3, BLOC1S2, KAT2A, BROX, CCNE2, PDCD1LG2, TMED2, MMADHC, TLR4, SELENOK, ANLN, TIMD4, TLR1, THY1, CENPN, GIMAP4, CD226, CDC50A, SERINC1, CARD6, NIPSNAP3A, RPS17, RPS13, LMBRD1, UBE2J1, CD74, RPS28, PON1, CPPED1, KIFAP3, HLA-DMA, PUS7L, SSR3, PGK1, VPS35, MRPL36, BLVRA, CASP4, MED8, ARPC1B, ECHDC1, PPIL3, LY96, PDSS2, NRN1, MAD2L1, TMBIM4, C5orf22, TXNDC9, GABPB1, CFHR5, CAB39L, MICU2, EXOC5, CAPN12, RTRAF, SACM1L, ICAM1, C1QC, CLN5, ATL3, CYSLTR1, LUM, TMTC4, SGCB, GNS, NSDHL, LDHB, NUDCD1, ACER3, DPYSL2, PDIA6, ATP6V1B2, STX7, FUNDC2, MPC2, ADAM9, BRMS1L, FBLN5, PCMT1, FABP4, RAP1B, IPO5, COL3A1, SLC7A1, JKAMP, GSTP1, ABCB7, CLEC2B, PRKACB, ACCS, SHOC2, POSTN, EIF3M, ACTR10, NRP1, HSD17B6, GTF2H3, OTC, NXT2, ARHGAP11A, MED28, DCTPP1, S100A16, NMI, SKP1, EDIL3, IFI30, PNPT1, KLHL8, BTF3L4, TRMT61B, C14orf119, COPB2, LOX, CCP110, SNRNP70, ACTL6A, APOOL, ALG8, ARRDC3, HDDC2, OSTC, UBLCP1, FABP3, SDCBP, TIGAR, C1QB, IFIT5, ITGB2, GHITM, PSMD14, ADA2, PALLD, LMAN2L, P2RY14, GANAB, IGFBP3, APH1B, CTSO, TGFBR3, DCN, NEK7, UEVLD, CSGALNACT1, MTMR6, HSD17B12, CMAS, CAPZA2, ENTPD1, ACSL3, FLT1, GTPBP10, PGRMC1, CD36, LPIN3, ALDH6A1, DDX18, ANXA1, CTSK, CENPU, NUP107, SUCLG1, ENPP4, C1orf54, STARD3NL, GLT8D2, PSMB1, DPH3, UGP2, PLEKHA3, HPGDS, PCNA, AOC3, CDC42SE2, SLC44A1, DHRS7, KIF11, TFEC, ITPKC, ARV1, VTA1, DCPH1, BTBD1, PDGFC, CFHR2, PIGB, TNFSF13B, MFSD8, BMP10, SRFBP1, SNRPD1, CR1, BCHE, RNFT1, EIF2S3, IMPDH2, UBA3, NAGA, TMEM26, ILF2, ACAT2, GSTA1, CXCL12, AZI2, ITGB3BP, ACADM, RPLP0, NEDD1, DHCR7, DPM1, TUSC3, NDFIP2, NUCB2, NCAPG, PSMA6, TPRKB, PSMB7, IGFBP7, PNO1, FAM162A, XPO7, BZW1, C21orf91, PPT1, STT3A, LACC1, PHB2, BTK, PXDN, DDT, BNIP3L, GMFG, TLR7, GM2A, CAMLG, MYOM1, NDUFB3, COG6, MCM5, CCNA2, PEX19, FKBP14, GYG1, CPM, CBFB, TEK, SLC71A2, DPY19L4, DLGAP5, OXSM, SERPINA3, HCCS, VAPA, PNRC2, ALOX5AP, F2RL2, PSMB6, LIPC, RPS2, BTD, NAAA, RPS29, TIPRL, CCT2, CD81, PSMA3, SLU7, MDH1, CYBB, ADGRL4, RPS23, GALNT7, BCCIP, CHCHD2, IL7, PTPRC, YME1L1, PSMD6, GRK5, BMPER, RALB, CCNB1, TFB2M, NFU1, CPA3, MMRN1, ALG5, DNAJC5B, SNX16, S100A8, CCR10, DPT, SHCBP1, TYMS, CRLF3, YIPF5, CGAS, MLXIPL, F13A1, PPIL4, MPDU1, CD163, RASSF2, OAT, MAGT1, AKR1B1, RFC3, CNTN4, DNMT3A, LAMTOR3, MINPP1, SEMA3A, LPAR6, TSPAN13, DRAM1, SERPINI1, GPR160, ALDH1A1, LTAP1, MED21, RPS27L, CDK1, FKBP7, FECH, HIGD1A, HAT1, CHUK, SMU1, NID2, SNX6, B3GALT2, SLC35A1, RPS3, PGM5, CTSC, LYVE1, TMEM167A, PSMB4, ATP6V1A, HGF, MPEG1, DIMT1, GAS2L3, TOMM20, VAMP7, PPP1CB, EMC2, ACP5, RECQL, VPS25, RGL3, ELOC, MAGED2, GNB4, NDUFAF1, CD200R1, WDHD1, MSRB3, STOML2, OMD, NUP43, STK17B, GSPT1, F2R, MTHFD2, ADGRF5, VIRMA, HAUS2, TUBB1, IL6ST, PLRG1, AIF1, CCDC126, GTF2B, IFITM1, HLTF, CDCA7L, ASAH1, CPVL, PPP2CB, PLS3, GPX8, CTSS, LYZ, PFN2, HSBP1, SEC11C, CYP51A1, GTF2A2, NPY1R, ABHD10, CLEC4E, SRGN, GNG11, MOB1A, RPF2, PRDX3, PSMD8, MRPL47, CNIH4, MANEA, SLC9A9, RPS27, CECR2, CXADR, TBC1D15, RAB31, HSD17B11, ANAPC16, DNAJC3, DDX1, GBE1, ARHGDIB, CYRIA, RAP1A, CALCRL, DECR1, RELN, PFDN5, NDUFS4, TOMM22, DAZAP2, TMEM267, FCF1, AGA, ALDH9A1, DTX3L, SMC2, SLC1A3, SELENOT, CRLS1, PDE7B, PXMP2, KANSL1L, NCF2, SPDL1, F8, KIF20A, PRKG1, MCM6, CPD, APOF, PRSS23, PSMA1, ADGRE1, RAN, G2E3, PEX2, RAB29, MGAT4A, AGPAT5, ARL1, SINHCAF, SLC25A4, FUCA1, PSMD10, LTA4H, GPD1L, CAV1, P2RY13, SERPINE2, EVI2A, UBE2D1, SLC25A24, MNDA, GCLM, RCHY1, SRP72, PDCD4, IPO7, EMCN, PBDC1, ADIPOR1, LYRM2, ATP5MJ, ANAPC10, PON3, EMC4, CTBS, PHYH, RPL22, POLR2K, IKZF5, PPIE, MRPL15, SLC35D1, CD53, SLC7A7, SLC71A1, IL33, POLR1B, RIDA, UQCR11, SYT11, PYGL, KRR1, ME2, TRIP4, TSLIG3A, PSMD7, GALC, ERO1A, HCK, CACNA2D1, PEMT, RNASE2, UTP4, SEC62, AP5M1, TMEM258, CALU, CLEC7A, FCGR2A, SELP, NUBP1, LYN, IER3IP1, CSE1L, IGSF6, COPS6, UCHL3, RABGGTB, KGD4, RAB21, NSL1, C3AR1, DNTTIP2, HSDL2, AIG1, UBE2W, PLK4, STRADB, MGAT4C, VPS26A, G3BP2, BBS10, SHANK2, CD109, CIP2A, HSPA13, SLC9A6, TDP2, SEC23B, PIGX, FGG, PGD, MFSD1, MRPL20, GNPNAT1, HABP2, CHMP5, C3orf38, XRCC4, SNX2, GPNMB, ELMOD2, ERGIC2, CSAD, DHFR, HINT3, RPL26, SEC61G, CAPG, REXO2, C7, ABCG2, GDI2, PLXNB1, ECT2, NMD3, FASTKD3, CCBE1, LACTB2, TUBG2, UROD, PLS1, CD68, GCA, DSTN, SNRPF, MFAP4, TIMM8A, CDC26, JAML, ASPG, SREK1IP1, UFM1, RPS9, MSR1, LZIC, METTL5, RPL24, SMC4, PTGES3, CNTN1, RIOK2, RAB18, TPMT, PSMA5, THAP12, RRAGC, RPS7, C1QA, S1PR1, UQCR10, MELK, SH3GLB1, RNF128, TST, GSDMB, PSMC2, ARHGEF6, HAVCR2, SFT2D1, GOLT1B, MOCS3, MTTP, DPH5, MCTP1, SPCS3, GALM, RPS15A, PAPOLG, CCR2, ABHD17A, SCPEP1, RPS19, TFAM, CCL21, RPL22L1, PCDH9, PHAX, TCN2, RSL24D1, MRPL35, SELL, LPCAT3, GAPT, RNF6, JAM3, TAF1B, PRCP, MRC1, OAZ1, PLA2G4A, FCER1G, PSMB8, LAPTM5, LAP3, GFRA2, LCP1, EIF3L, EMP3, MRPL1, CLIC2, TNFRSF14, SH3BGRL, SLC31A2, BAMBI, CD5L, PFDN4, F13B, NARS2, MCMBP, MITD1, GTF2H5, ERAP1, SLC11A1, ACTA2, SDHD, COPZ1, TASL, IL4R, MRPL46, TRIM23, CENPW, CPB2, KNSTRN, SLC35A5, KITLG, ATP6V1C1, DNAJC19, PDE1A, COLEC10, FAM3C, HSPA8, MIS12, FDFT1, ABCE1, TYROBP, YIF1A, GPSM2, PRDX4, NSA2, TSG101, CEP20, PSMA4, PCOLCE, CARD16, UBA2, F9, KDR, AZIN1, EHD3, FAR1, MRPS23, NCKAP1L, RGS18, ARMC1, TIMM21, NAGK, ICAM3, FAR2, HLA-DPB1, TSPAN31, CISD1, SNRNP27, ELP4, DNASE1L3, NXPE3, GBP4, RRP15, PPIL1, COPS2, CCNG1, IL13RA2, CCNB2, DPY30, ERLEC1, LPCAT2, UBE2T, CD93, DRG1, CTSL, TRMT10C, RCN2, CYBRD1, ENGASE, IGBP1, NIPA2, ANGPTL1, ACOT13, OGN, FBN1, CCT4, USP1, ARPC3, GATM, NDUFV2, SNRPB2, ARHGAP25, SLC7A5, BCL3, MED31, NDUFB6, KIT, ORC5, NPL, NAA50, OSBPL8, CPSF3, RPS5, HOOK1, EIF2B3, TIMM9, NDUFAB1, PTGER4, CUL2, RIT1, DHX40, AIFM1, LMNB1, SLCO4C1, SLC40A1, HMGB2, RPP40, CEPT1, ABRAXAS1, SUCLG2, COPS4, COX6C, HPRT1, PTN, CASP1, IDI1, LPAR1, GABPA, SLC39A6, FPR3, GSDME, FOLR2, UFC1, BPGM, HADHB, CSF1R, FOXP3, OR14I1, POMP, ARMC8, PARP1, TIMM17A, AHR, TRAPPC4, HERC5, CSF1, DNM1, SRPRB, INTS12, MATN2, PSMD12, PLBD1, ANP32E, CRISPLD1, TRAPPC13, RNASE6, PAM, RPL7A, PPRC1, SLC38A9, GLO1, PLEK, RPS3A, CD86, CCL19, NOP2, AKT3, HEPH, ORC3, DEPDC1, NDUFS2, FAM114A2, RPF1, PPP1CC, BCKDHA, ACKR4, POT1, NRBP2, DCK, HBP1, NLRC4, ERGIC3, PGGT1B, EDNRA, DUSP5, POGLUT1, ATP6V1D, ARHGAP31, MIMS1, PSMB3, OSTF1, AKR1C1, KIF12, SLC30A6, CHEK1, SRI, GPD2, CRHBP, RPL27A, CD14, GGH, NUP37, LDLR, WDR36, SGCE, GJA1, HSD17B3, PGM3, RBX1, TIMMDC1, PMPCB, TNRC6A, TAF9B, PHB1, RNF170, IQGAP1, DPY19L1, FMOD, ANGPTL2, HMMR, C9orf72, MOSPD2, SLC27A2, MS4A6A, DEGS1, FBLN1, TALDO1, CLEC4A, CD48, HLA-DPA1, CPE, ADGRL3, CCNL1, ELF1, POLR2M, IFT46, DOCK11, SNRPB, CCDC80, NAP1L3, ASF1A, HLA-DMB, HDGFL3, SPPL2A, HADHA, HAX1, FUCA2, RRM1, CLDN12, IFI16, PDGFRA, S100A11, DOCK2, PIGK, FUT8, PLOD2, THOC7, HDAC1, ESCO2, COX7A2, GGCX, CASP7, ATG4A, TLR5, CD4, GSTM3, CCT6A, PTPRB, SNRPE, XRCC5, B3GNT2, TLR8, DYNLT3, GIMAP6, GNPDA2, ALDH7A1, RPS6KA3, THUMPD3, SPARC, COMMD2, ATP6AP2, HYCC1, SPRED1, ANKRD46, PSMD5, NDUFA2, IFT20, STRAP, MAOA, CACYBP, PLAC8, RRM2B, CMTM8, CYP39A1, GUCY1B1, PRPS1, TRAPPC2, CD180, BRCC3, LGMN, ATG4C, NTRK2, UTP3, TGFB3, IFNGR1, TCF4, OR2L8, NUDCD2, RPS21, GALNT1, COQ10B, PIGN, CD1C, EIF3J, FBXO31, IRAG2, LY86, AEN, RPS24, LPGAT1, EMC3, ME1, CDKN1A, RAB8B, SMIM15, VDAC2, ARL15, CDH5, NUDT12, RAC2, KDELR3, CRIPT, GNPDA1, SPART, SNAPC1, PAPSS1, MOCS2, CDKN3, CPNE3, RAB11A, DDR2, ADAMTS3, NCK1, GPM6A, BZW2, NPFF, CHRD, MOB1B, MICU1, SRP9, TMX1, MYRFL, IFNAR1, SAMHD1, TDO2, DND1, HMGCL, GPN3, VIM, COPS8, ARHGAP15, SGCD, MS4A4A, RPL15, FIBIN, NDUFB5, CASP6, SLC31A1, ATF1, GSTO1, ANAPC13, DCUN1D5, FASTKD2, FZD6, AADAC

Column: Table_2.xlsx-subtype_3-node2
Caption: Click here for additional data file
Genes (1199): TPRKB, PHYH, MMADHC, SEMA3D, RNF144B, ILF2, HCK, GATM, CYP51A1, ENPP4, NID2, FCGR3A, RPS27L, PLA2G4A, ADGRL3, GPR34, IGFBP3, TAPT1, RAB8B, FAR2, COPS4, SMU1, SPRED1, NCOA7, IFI16, RPS13, PPP2CB, FOXP3, ATP6V1B2, KIF11, SDCBP, SLFN11, LZIC, CTSL, SUCLG1, HCCS, CHMP5, SLC16A4, SERPINA3, VDAC2, TMBIM4, PTPRC, NUDCD2, MRPL36, WDR82, TDO2, SRPX, CLTRN, IFITM1, TNFRSF11B, LIPC, RALB, MED11, LPIN3, RFC3, GSPT1, EMCN, EIF2S2, DCUN1D5, PAICS, GM2A, CTSS, G3BP2, ANGPTL3, MPDU1, RPL27A, WDR36, ACTR2, RPL15, RABGGTB, RNASE2, TNFRSF9, HYCC1, NTS, PRKACB, NLRC4, RPP40, IFI30, ST6GALNAC3, PSMC2, CD84, MPC2, CDC26, SLC9A9, PGK1, HABP2, GBE1, CD86, FASTKD2, UQCRC2, SSR3, THOC7, HMGB2, LYVE1, SRI, GFRA2, CSAD, RPS2, CENPN, GOLT1B, PCNA, C21orf91, VPS26A, COX6C, SRR, PNO1, RPS29, STK17B, POP4, DDR2, SYPL1, TYROBP, RRM1, F13A1, F9, LCP1, CARD6, MUC12, ST8SIA4, SCOC, PHAX, SNRPB, OAZ1, MRPL35, MRPL42, GRK5, TMEM258, PRDX1, NCF2, ITGB2, ZNF146, AGA, FABP3, CD180, SRPRB, ZNF28, NEMP1, CCNC, ARPC1B, GABPA, PSMD7, CD53, GIMAP4, FCGR2B, CCBE1, GYG1, CECR2, PON1, SDHD, TAF1B, OSTF1, TXNDC12, MTO1, DPH5, RPS3A, ATP6V1A, USP1, INTS12, CPE, SLC39A10, LDLR, IDI1, SLC11A1, DPM1, MGAT4C, TCF4, MCFD2, PSMA2, UTP11, TRUB1, FCGR2A, MED21, MRPL15, ABCE1, PPIL1, RAP1B, TUSC3, IRAG2, ZFAND1, DRG1, VPS25, NAV2, CACYBP, TNRC6A, TNFRSF14, EVI2A, THUMPD3, DDX1, PSMB8, APOOL, CSE1L, MED31, GTF2H5, ENTPD1, CIP2A, GPM6A, POLR2M, NCK1, PFN2, FUT8, TLR1, CUL2, CD200R1, SCPEP1, DTX3L, FGG, DRAM1, GLT8D2, PSMA1, DPH3, SMC2, REEP3, CEBPZ, LACTB2, SERPINA10, TCTN3, DPP4, YME1L1, SELENOT, CHCHD2, RPS17, SLC35A5, RPS6KA3, RNF185, NMD3, MAOB, ZNF654, COPS2, HAVCR2, MOSPD2, UBE2J1, IL4R, PTGES3, SLC9B2, RPL22L1, LOX, LAP3, MCM6, STOML2, GLIPR1, MPV17L, VDAC3, CPNE3, SH3BGRL, ORC5, KPNA2, MORF4L2, THY1, CD163, TCP11L2, UFM1, ATP5MK, NSA2, FBLN5, TLR7, SERPINE2, SLC7A1, CASP7, SEL1L, DCK, ALDH9A1, TMX1, STRADB, ALDH1A1, HLA-DPA1, WDR3, P3H2, RRM2B, MME, PTDSS1, HEPH, ERAP1, SIAE, TMEM126B, MLXIPL, RPL24, CDH5, SRP9, PLK4, TM9SF2, RPS5, RPS24, MS4A4A, LYN, MGAT4A, COG6, CTSC, EDNRB, OLFML1, C1QB, ALDH6A1, RASSF2, CCL21, PTGER4, PSMA4, STX12, EHD3, TMEM14C, SRGN, ZMPSTE24, HGF, KAT2A, EMC4, PEMT, SLC10A1, RPF1, PRIM1, REXO2, SNX7, FBLN1, FIBIN, MDH1, NOC3L, FECH, NEDD1, RECQL, S1PR1, PPP1CC, CCT6A, MICU2, SEC11C, PDCD4, IGFBP7, IFT20, C1QA, SEMA3A, SACM1L, DNTTIP2, ELOC, CLN5, KIFAP3, PIP4P2, FCHO2, NAGA, RPS19, COPS6, TM6SF1, GPNMB, STK36, MAT2B, TMEM50A, NRP1, MINPP1, PPT1, SLC46A3, HPGDS, FKBP14, SVEP1, MEF2C, CTSK, LRP12, CCR10, GCLM, SLC30A6, PAPSS1, DNAJC5B, CNTN1, MIS12, MAD2L1, YPEL2, S100A16, DHX40, LRRC17, PSMB1, TRAPPC2, GPR137B, SRP72, NUCB2, EPB41L2, TPMT, PSMD6, LPAR6, SKIL, GNPDA2, NPL, SPDL1, SINHCAF, GUCY1B1, KDR, SH3GLB1, PSMB7, PRSS35, SLC25A24, PBDC1, GALM, TSPAN7, NEK7, F8, CXCL12, CD74, VRK1, CAPG, ANAPC13, NTRK2, TRAPPC4, BTBD1, MICU1, RRP15, HSD17B12, ECHDC1, HIGD1A, VPS35, PCOLCE, RAB31, FBXO31, TMEM59, MSR1, EMP3, LTA4H, RAB11A, RPL27, ANAPC10, EIF2S1, ME1, DSE, TALDO1, CARD16, MMRN1, GABPB1, PGM5, IVD, GPSM2, CCT2, EIF3M, SLC9A6, RAD51AP1, CASP4, ITPKC, PPP1CB, PALLD, XRCC4, TMEM38B, RELN, TMEM184C, CRYZ, CDC50A, SNRPE, ERGIC3, RPL36AL, CENPW, ADGRE1, SNX6, RRAGC, G2E3, MFSD8, SLC7A7, NDUFB5, FUCA1, DCN, CETP, OSTC, NIPSNAP3A, SLC27A2, SELP, HMMR, PLXNB1, EIF4E2, KIF20B, LPGAT1, SC5D, SMC4, PYROXD1, SLC39A6, GJA1, PXDN, NDUFA2, CLEC7A, COPB2, CHMP2B, USP10, EVI2B, CXADR, C7, FLI1, SF3B6, MNDA, TMTC4, OGN, AIFM1, SWAP70, SYT11, SNRNP27, PNPT1, HINT3, SLC40A1, LMAN2L, EPB41L3, TDP2, TFAM, STYX, RSBN1L, MRPS15, GDI2, MR1, CLEC1B, RAC2, SLC8A1, FBN2, SNRPD1, CD5L, LYRM2, SUCNR1, CCL19, NUDT12, ABHD10, MSMO1, DUSP5, XRN2, LACC1, RNF141, RPL7A, PHB2, P2RY14, RCHY1, RP2, RPS28, TST, NSL1, UCHL3, TIPRL, UEVLD, CHEK1, RGS18, PXMP2, RPS9, CCP110, SLC35D1, UBE2D1, SLC17A5, CD244, BCL6, ECT2, SERPINI1, EIF3E, FASTKD3, STARD3NL, RAP1A, CYBRD1, LY96, MOB1B, DEPDC1, TGFB3, ATP6V0B, XRCC6, HLA-DMA, TRMT10C, MANSC1, CCT5, IFT46, DHCR7, BROX, MOCS3, RAB21, ACTR6, SCCPDH, TMEM192, ATG4C, KIF12, TMEM167A, RIT1, MRPL1, RAB18, SFT2D1, SLC7A8, LUM, POLR1B, NIPAL3, SERINC1, POMP, PSMB6, DNAJC3, FDPS, PLEK, HSD17B3, UROD, TAF9B, CCDC126, DHFR, ANP32E, TIMMDC1, VAPA, NAAA, IGSF6, PLEKHF2, CRLF3, STEAP4, ZCRB1, LIN7C, SELL, PNRC2, HADHA, LAPTM4B, BTF3L4, SSBP2, FAR1, GBP4, CYBB, STEAP1, SAV1, OXSM, BTK, TMEM106B, SNRPB2, NAE1, LSM3, IL13RA2, SLC31A2, NPY1R, MED8, KITLG, GGCX, VIRMA, PSMD12, EIF3J, EIF2S3, HAT1, PGGT1B, KIT, ACADSB, CLEC4E, IMPDH2, HACD4, PLA2G7, ZNF410, RHOJ, TSPAN6, ABHD17A, GNPDA1, SUCLG2, F13B, CNIH4, ANAPC16, RNF6, ATG4A, MRPL24, MRPL47, PRDX3, C5orf22, NDUFV2, TNFAIP8, CCNB2, LYZ, FAABTP, FAM114A2, NUP43, ZEB2, IFNGR1, CYRIB, POGLUT1, PCCB, ASPN, PLEKHA3, NRN1, CD1C, RPL26, EMC3, MRPS23, FDFT1, GHITM, CASP1, OXCT1, RPS7, CTSO, DPY19L4, TSPAN13, UTP3, PIGK, P2RY13, DNAJC8, LIFR, PIGX, CGAS, CCNA2, SNAP23, CNTN4, ZNF639, SGCD, PRPS1, ACAT2, SNRPF, TIMM9, RPL9, RBMS1, DDT, MANEA, VIM, UGT2B4, GNB4, PRCP, BZW2, TLR8, TSPAN31, ELP4, RPLP0, PPRC1, NDFIP2, TOMM20, MCMBP, VIL1, RPF2, PLS1, DIMT1, RAN, IL33, DSTN, SRD5A3, STT3A, PTPRB, RGL3, NAGK, RSL24D1, HLA-DMB, KLRB1, APOO, MGST1, CDK1, EIF3I, HSDL2, TOR1A, SLCO4C1, PPIE, IPO7, HSD17B6, PIGN, LAPTM5, SPPL2A, PCLAF, RNF128, TIGAR, SLC35A3, OTC, TM9SF3, ARHGAP11A, SLC25A4, SGCE, QNG1, UFSP2, CCT4, FBN1, MCM5, RNASE6, CSF1R, DPYSL2, PHB1, GPN1, DNM1, RPS3, MITD1, ACTR10, CD93, TRIP4, GMFG, PSMD14, YIPF6, SQOR, SPART, ARV1, EDNRA, IL6ST, HACD3, ME2, ADGRL4, YES1, TMEM220, ESCO2, NDUFAF1, F2R, TLR4, TYMS, TRIM66, M6PR, ACAT1, LPCAT2, TMTC3, CMKLR1, TUBB1, SELENOP, CD68, ATP6V1D, NANS, LXN, PRDX4, HDDC2, PARP1, GSDMB, CD14, NXT2, PDIA6, UGT2A3, TGFBR3, S100A11, RNFT1, TEK, GSTO1, GALC, CNOT6L, UTP4, TLR5, ADGRF5, ADAMTS3, CPB2, COPZ1, TMED2, TRMT61B, SHANK2, VCAM1, UBA3, ARL6IP5, OSBPL8, PSMA3, XPO7, AHR, ALG8, WLS, SEC62, PSMD10, STRAP, FGR, UBA2, TMEM26, CD36, PDSS2, TRIM23, GPR65, FMOD, TWSG1, TSLIG3A, CYRIA, CCR2, GMFB, LSM5, YAE1, DECR1, RPS27, PDCD1LG2, ICAM3, HADHB, ERLEC1, FCN3, COX7A2, KLHL8, RBX1, MFAP4, IQGAP1, TMEM126A, IPO5, TRAPPC13, TSG101, TMEM106C, BTD, EMC2, PPIL4, KRR1, SRP68, TMEM154, XRCC5, MELK, LPAR1, ANGPTL2, C1QC, HDAC1, DCUN1D1, SKA2, EIF3L, PTN, PECAM1, RASGEF1B, THAP12, GCA, CYSLTR1, CENPU, PDGFC, HSBP1, CCNG1, HLA-DPB1, SHOC2, ADAMTS10, TMEM267, VBP1, JAM3, TIMM17A, OAT, WDHD1, DCTPP1, KGD4, GTF2H3, SLC38A9, ORC3, RTRAF, CPM, PAK3, SLU7, POT1, YWHAE, ZNF22, RIDA, AZIN1, SPCS2, APOF, PDE7B, RPL22, SPCS3, CSF1, PLSCR4, PSMD8, UGP2, PBK, TEX30, SEC23B, HAUS2, COLEC10, HMGCL, TFEC, DDX18, GPD1L, UQCR10, GTF2B, ATP6V1C1, PTPN12, TUBG2, CCDC28A, MOB1A, KIF20A, INSIG2, DLGAP5, DPT, MFSD1, ZDHHC13, NUDCD1, SLC71A2, TOMM22, GSTM3, IFNAR1, NSDHL, POSTN, HOOK1, TMEM165, DNMT3A, SERPINA6, CLEC2B, RIOK2, ERI1, ITGB3BP, FUNDC2, TMEM45B, MSRB3, NPFF, MYCT1, ARPC3, NDUFS3, DOCK2, ALDH7A1, PGM3, SGCB, ATP5MJ, BRMS1L, FABP4, PUS7L, SNX2, PLS3, UFC1, PDGFRA, UBE2T, TXNDC9, PSMB3, PCDH9, SLC71A1, CCNE2, HERC5, PSMB4, CAPZA2, ELF1, ABCG2, SLC35A1, GSTP1, LY86, LGMN, RSL1D1, OMD, SRFBP1, IGBP1, EXOC5, NUP37, CR1, GALNT1, SLC39A9, PTPN1, GGH, CAV2, HPRT1, RPS23, S100A8, DPY30, GLO1, SPIC, GSTA1, NUP107, VSIG4, FCF1, TBC1D15, POLR2K, EDIL3, NUBP1, MRPL46, CBFB, MS4A6A, F2RL2, ALG6, GAS2L3, STX7, CHRD, GAPT, TCN2, NDUFS2, ERGIC2, HSPA13, MAOA, FCER1G, TMLHE, ACSL3, PLEKHB2, IL7, TIMM8A, UBE2W, MCTP1, MAGED2, YEATS4, NAA50, PRKG1, PEX2, NCOA4, PON3, RANBP6, SNAPC1, SEC61G, MATN2, COL3A1, YIPF5, LMNB1, SAMHD1, ANXA1, VAMP7, CDKN1A, EIF1AX, NOP2, CPPED1, ADA2, MRPL20, CLIC2, CD48, MTHFD2, NCKAP1L, WNK4, PSMA6, RAB29, FLT1, ZNF780B, PFDN5, CASP6, RBM7, MTTP, SKP1, PFDN4, BMPER, BBS10, GNPNAT1, UQCR11, MED28, PEX19, GPD2, ZNF468, MPEG1, NFU1, TSN, ITGA4, MGAT2, PAPOLG, CLEC4A, SMIM15, CCNL1, TFB2M, NDUFB6, CDKN3, FGL2, GPX8, DYNLT3, RPS21, PAM, PDE1A, MAGT1, ZWILCH, TIMM21, FYB1, PMPCB, GIMAP6, RNASEL, NCAPG, PCMT1, IFIT5, NMI, GNG11, CHUK, BCKDHA, SPARC, GANAB, NDUFAB1, MRC1, SLC31A1, ZNF143, NDUFB3, CD81, NARS2, PPIL3, TCP1, ICAM1, KDELR3, MFN1, ERO1A, TNFSF13B, TMEM243, AOC3, CCNB1, PLRG1, CD4, SNRNP70, SKAP2, RAI14, YIF1A, NDUFS4, MTMR6, SCAMP1, RCN2, SLC44A2, BRCC3, TMEM144, LDHB, PIGB, SHCBP1, C6orf120, ASAH1, PPARD, VTA1, MRPS28, HSPA8, SNX16, LPCAT3, ENGASE, ASPG, QPCT, TMEM47, DBT, KNSTRN, SLC39A8, POLR1H, RPA2, OLFML3, RPS15A, COMMD6, COPS8, FOLR2, LYSMD3, PSMD5, SCIMP, GPN3, FUCA2, VNN2, SNX10, PPP2R3C, C3AR1, FPR3, SLC7A5, PYGL, CAV1, FZD6, ETS1, DNAJC19, GALNT7, SLC44A1, DEGS1, LAMTOR3, SLC1A3, UBLCP1, PLAC8, PLOD2, GTPBP10, HAX1, GNS, TIMD4, DOCK11, GNAI3, ABRAXAS1, PGD, HSD17B11, PGRMC1, PSMA5, CALCRL, PRSS23, WDR48, COMMD2
